Gene lists read by software from the paper's tables and supplementary files (Rummagene). Names were converted to human gene symbols, whatever the organism studied; row order is not kept.

Genes (7): C2, C3, C4A, C5, C6, FUT1, RLN2
Column: fnut-09-1092582.nxml--Unnamed_6
Caption: to analyze the structure of polysaccharides and can provide accurate structural information of polysaccharides (**4**)  HMBC spectrum chemical shifts of SRF-3AtomC2H2C6C5H6aH6bC3CHH4C4

Paper: PMC9800831
